Paper: PMC5773204
Gene lists read by software from the paper's tables and supplementary files (Rummagene). Names were converted to human gene symbols, whatever the organism studied; row order is not kept.

Column: pone.0191220.s002.docx-0-Gene
Caption: **S2 Table**  List of primers used for qPCR analyses.(DOCX)  Click here for additional data file
Genes (36): ANLN, BUB1, CCNA2, CCNB2, CDK1, CDKN1B, CDKN2B, CLSPN, DNAJB11, DNAJC10, EDNRA, FBN2, FKBP14, HSPG2, ITGA3, KIF11, KIF15, KIF18A, KIF20A, KIF2C, KIF4A, LOXL3, MMP24, P4HA2, P4HA3, PBK, PDIA4, PDIA5, PDIA6, PLK1, PSMA6, PSMB6, PSMC3, PSMD2, TPX2, TXN

Column: pone.0191220.s003.xlsx-S3_Table-Unnamed_3
Caption: **S3 Table**  Full list of DEGs identified in vEDS patients’ skin fibroblasts.(XLSX)  Click here for additional data file
Genes (813): ABCA6, ABCA9, ABCB5, ABCE1, ABHD10, ABHD4, ACBD5, ACER2, ACSM2A, ACTR10, ACTR6, ADA, ADAMTSL1, AGK, AGTPBP1, AHSA1, AIFM1, ALDH2, ALKBH8, ALYREF, AMOTL2, ANGEL2, ANGPTL5, ANKRD28, ANLN, AP1AR, AP3B1, APCS, APOO, ARG2, ARHGAP11A, ARPC3, ASAH2B, ASF1B, ASH2L, ASNS, ATF7, ATG10, ATN1, ATP1B3, ATP5MJ, ATP6V1C1, ATXN7, ATXN7L3, AURKA, AUTS2, BCKDHA, BCL6, BEAN1, BKGD, BLMH, BMAL2, BMP8A, BMS1, BOD1, BORA, BPGM, BRD4, BRI3, BRIP1, BRK1, BTBD6, BUB1, BUB3, BZW2, C18orf54, C1QBP, C21orf91, C5orf34, C5orf46, C6orf132, C6orf62, CABLES1, CACYBP, CAMK2N1, CAMKK1, CARS1, CASZ1, CAVIN2, CBLN3, CBX1, CCDC47, CCDC59, CCDC66, CCN5, CCNA2, CCNB1, CCNB2, CCNYL1, CCP110, CCT4, CCT5, CCT6A, CD300LD, CDA, CDC26, CDC27, CDC5L, CDC7, CDCA8, CDH19, CDK1, CDK2, CDK5RAP2, CDKN1B, CDKN2B, CENPF, CENPI, CENPK, CENPN, CENPO, CENPQ, CEP135, CEP295NL, CEP55, CFAP298, CGAS, CHAC1, CHCHD1, CHCHD3, CHERP, CHPF, CHUK, CIAO2A, CIP2A, CKAP2L, CKS2, CLCN3, CLDN6, CLEC1B, CLK1, CLK4, CLN8, CLSPN, CLU, COA6, COA8, COG6, COMMD10, COP1, COX6C, COX7A2, CPAP, CPEB4, CPM, CPSF7, CRACR2A, CRISPLD2, CRLF3, CRTC2, CSAG1, CST9L, CTCFL, CTIF, CUL2, CYP11B2, CYP1B1, CYP4A22, CZIB, DBR1, DBT, DCAF13, DCAF8L2, DCHS1, DCPH1, DDIT3, DDIT4, DDX10, DENR, DERA, DHFR, DHRS1, DLD, DLGAP5, DNAAF2, DNAJB11, DNAJB7, DNAJC10, DNAJC24, DNAJC3, DNTTIP2, DOCK11, DPY19L1, DRG1, DSN1, DTL, DUOX1, DUXA, EBNA1BP2, ECT2, EDNRA, EEF1A1, EFNA5, EGR2, EIF4A2, EIF4A3, EIF4EBP1, EIF5B, EIPR1, ELOVL4, EMC3, EMC7, ENOX1, ENTR1, EOGT, EPB41, EPSTI1, ERLIN1, ETFDH, ETV1, EXOSC8, EXOSC9, FAHD1, FAM174A, FAM185A, FAM216A, FAM229B, FAM89A, FANCB, FANCI, FARSB, FASTKD1, FAT4, FBN2, FBRS, FBXO45, FBXO5, FH, FHOD3, FKBP14, FMN1, FOSL2, FOXJ2, FPR3, FTSJ3, FZD5, GAB2, GAGE10, GALM, GBP2, GCLC, GIN1, GINS2, GK, GLIS2, GLMN, GLOD5, GMNN, GNG11, GON7, GORAB, GPATCH4, GPR137C, GPR75-ASB3, GRAMD1C, GSDME, GSTA5, GSTO1, GTF2E1, GTF2E2, GTF3C6, GXYLT1, H1-5, H2AZ1, H2AZ2, H2BC14, H2BC9, H3-3A, H3C1, H3C10, H3C11, H3C12, H3C2, H3C6, H3C7, H4C12, H4C13, H4C3, H4C4, H4C6, HARS1, HARS2, HAUS1, HAUS2, HAUS6, HBZ, HCFC1, HDAC1, HELLS, HEY1, HIBCH, HLA-DOB, HLTF, HMOX2, HNRNPA1, HNRNPA1L2, HNRNPA2B1, HOMER1, HOXD11, HPF1, HSD17B4, HSD17B6, HSPD1, HSPG2, HTATSF1, HTRA1, IFFO2, IFI30, IFI44, IFNA6, IFNB1, IFT74, IGF2BP3, IL1R1, IL2RA, IMPA1, INF2, INTS10, INTS7, IPO8, IQGAP3, IQSEC1, IREB2, IRS2, ISY1, ITGA3, ITM2C, JAM2, JPT1, KATNBL1, KCTD3, KIAA1549L, KIF11, KIF14, KIF15, KIF18A, KIF20A, KIF2C, KIF4A, KIFAP3, KIFC1, KIN, KLHDC2, KLHL24, KLRC4-KLRK1, KMT2A, KMT2D, KMT5B, KNL1, KNTC1, KRTAP5-4, LAMTOR5, LARS1, LBR, LCE2C, LEO1, LHFPL1, LIAS, LIFR, LIMS2, LIN9, LIPN, LONRF1, LOXL3, LPCAT2, LRCH2, LRIF1, LRRCC1, LRRFIP1, LY6G5B, LYAR, LYPD4, LYPLA1, MACROH2A2, MALSU1, MANBA, MAP3K1, MAP9, MAST3, MBNL3, MCM3, MCM6, MCM7, MELK, MEMO1, METAP1, METAP2, METTL5, METTL6, MFSD2B, MGME1, MICU2, MIS12, MIS18A, MIS18BP1, MIX23, MLXIP, MMADHC, MMP24, MNAT1, MNT, MORF4L1, MORF4L2, MOSPD1, MPHOSPH10, MPHOSPH6, MRPL15, MRPL16, MRPL21, MRPL30, MRPL42, MRPL47, MRPL48, MRPS18C, MRPS23, MRPS28, MRPS5, MRTO4, MSH2, MSH6, MT-ND6, MTHFD1, MTHFD2, MTIF2, MTIF3, MTMR6, MTNAP1, MUCL3, MXRA5, MYBL2, NAA16, NACC1, NAMPT, NANS, NAV3, NCAPG, NCAPG2, NCAPH, NCK1, NCKAP5L, NDC80, NDNF, NDUFA8, NDUFAF1, NDUFB11, NDUFB5, NEDD1, NEDD4, NEDD9, NEIL3, NEMP1, NGDN, NHP2, NKAIN3, NLGN2, NMI, NOPCHAP1, NOTCH2, NPIPB5, NR2F1, NR2F2, NRP2, NRXN3, NSMCE2, NTNG1, NUAK1, NUBP1, NUDCD1, NUDCD2, NUDT21, NUDT5, NUF2, NUMBL, NUP133, NUP88, NUSAP1, OARD1, OBI1, OLFML2B, OR1S2, OR2AJ1, OR2D2, OR2L8, OR2M5, OR2T8, OR2W3, OR3A3, OR4F29, OR52A1, OR5D14, OR6A2, ORC4, ORC5, ORM2, OSGEPL1, OSTF1, OTOL1, P2RY4, P4HA2, P4HA3, PAIP1, PAK6, PARPBP, PBK, PCID2, PCLAF, PCMT1, PCMTD1, PCTP, PDCD10, PDIA4, PDIA5, PDIA6, PEAK1, PER1, PGM3, PGRMC1, PHGDH, PHLDB1, PITPNC1, PLEKHA3, PLEKHG2, PLK1, PLK4, PLSCR3, PLXNC1, PMPCB, POGLUT1, POGLUT2, POGLUT3, POLE2, POM121, POP1, POP4, PORCN, POSTN, PPAT, PPP1R11, PPP1R1C, PPP2R2B, PPP4R2, PRC1, PRIM1, PRKAR2B, PRMT3, PRPF18, PRPF38A, PRPF39, PRPF4, PRPS2, PSD3, PSMA4, PSMA6, PSMB1, PSMB6, PSMC3, PSMC5, PSMD2, PSMD9, PSPH, PTCD2, PTCH1, PTCH2, PTCHD4, PTGFR, PTGS1, PTPN12, PTTG1, PUS3, PUS7, PXMP2, PYROXD2, QDPR, QNG1, R3HCC1L, RAC2, RACGAP1, RAD17, RAD21, RAD51AP1, RAET1E, RALA, RALB, RALGPS2, RANBP1, RAP1GDS1, RAPH1, RARA, RARS1, RBMS2, RERE, RFC1, RFC2, RFC4, RFPL4B, RGS11, RHOBTB2, RHOU, RIPK4, RMDN1, RMND5A, RPAP3, RPF1, RPF2, RPL21, RPL22, RPL23, RPL27A, RPL36A, RPL7L1, RPL9, RPP40, RPS12, RPS27A, RPS3A, RPS6KA5, RPS6KA6, RRM2, RRP36, RSRP1, RUNX1, RUVBL1, RXYLT1, SACK1D, SAMHD1, SAP30BP, SAR1B, SAT1, SCN1A, SECISBP2, SELENOI, SEMA6D, SEPTIN11, SERBP1, SETBP1, SETDB2, SGO1, SHCBP1, SHISAL1, SHOX, SHTN1, SINHCAF, SIRPB1, SKA3, SLC14A2, SLC15A5, SLC25A51, SLC29A1, SLC35F2, SLC36A4, SLC39A10, SLC44A1, SLC48A1, SLC4A4, SLU7, SMAD3, SMC2, SMOX, SMPDL3A, SNAPC1, SNRPB, SNRPD3, SNW1, SPAG5, SPATA31G1, SPCS3, SPDL1, SPEN, SPICE1, SPRR2E, SRP54, SRPRB, SRPX2, SSB, SSBP1, STAC, STAMBPL1, STC2, STK26, STMN1, STS, STX7, STX8, SUGT1, SUPT16H, SUPT20HL1, SUZ12, SV2A, SVEP1, SYF2, SYNPO, SYTL3, TAF1A, TAF1D, TBC1D31, TBC1D7, TBCE, TCAF1, TCF7L2, TENT5A, TET1, THAP2, THOC7, TIA1, TICRR, TMA16, TMED3, TMEFF2, TMEM130, TMEM150A, TMEM229B, TMEM242, TMEM243, TMEM265, TNFAIP6, TNIK, TNS1, TOP2A, TOP2B, TOR1B, TPRX1, TPX2, TRAPPC1, TRAPPC4, TRIM23, TRIP13, TRIP4, TSC22D1, TSHZ3, TSLIG3A, TSNAX, TSPAN5, TTC27, TTC8, TTK, TTLL7, TXN, TXNDC9, TXNL4B, TYMS, TYW2, UBA7, UBALD1, UBE2T, UBR7, UCHL5, UGP2, UGT2B28, UHRF1, ULBP1, UPF3B, UQCRH, UQCRHL, USF1, USPL1, UXT, VAMP2, VBP1, VEGFD, VGLL3, VHL, VIPAS39, VPS29, VPS50, VSTM2L, WASF1, WBP2, WDCP, WDHD1, WDPCP, WDR12, WDR3, WDR74, WDR76, WFDC12, WLS, WNK1, WRN, XRN2, ZBED6, ZBED8L, ZBTB20, ZBTB35, ZCCHC17, ZDBF2, ZFAND1, ZFHX4, ZFP62, ZNF17, ZNF223, ZNF224, ZNF281, ZNF284, ZNF32, ZNF320, ZNF322, ZNF33A, ZNF449, ZNF501, ZNF518B, ZNF521, ZNF594, ZNF615, ZNF639, ZNF675, ZNF701, ZNF814, ZNF830, ZNF845, ZNF879, ZNG1A, ZNG1B, ZWILCH
